Paper: PMC13707901
Gene lists read by software from the paper's tables and supplementary files (Rummagene). Names were converted to human gene symbols, whatever the organism studied; row order is not kept.

Column: v1.xml-Table_1-Isolate; v1.xml-Table_2-Isolate; v1.xml-Table_3-Isolate
Genes (14): RPS13, RPS15, RPS16, RPS17, RPS18, RPS19, RPS20, RPS21, RPS23, RPS24, RPS25, RPS26, RPS27, RPS28
